Gene lists read by software from the paper's tables and supplementary files (Rummagene). Names were converted to human gene symbols, whatever the organism studied; row order is not kept.

Genes (66): PIK3R2, EPRS1, PASK, PFKFB1, NAV2, HIC1, P2RY1, GOT2, GRM3, PDE6G, PCGF6, UBB, NARS2, EIF3E, KCNMA1, ESR1, UBC, PFKFB3, REST, JAM3, NEDD4L, MRTFA, TFDP2, MUC20, ADGRA3, GZF1, ZSCAN10, ERCC6, NCOR2, SFRP1, PLEKHG4, IPPK, MGLL, MLXIPL, TCF4, GTF2H1, MXI1, PAX6, GPBP1L1, GNA11, GTF2F2, HINFP, IRAK2, MEF2C, MRPL3, LARGE1, HDAC9, HES4, ESRRA, NCOA6, FGD4, YAP1, HOXD10, TBL1XR1, SIRT7, PARP12, HOXA6, PCLAF, SIN3A, MYO6, IFI6, FOXL2, KCNIP3, SOX17, GTF2B, METAP2
Column: cb500018s_si_002.xls-Supplemental_Table_4-Unnamed_120; cb500018s_si_002.xls-Supplemental_Table_4-Unnamed_120
Caption: cb500018s_si_002.xls

Genes (68): NFIA, MEX3B, NAV2, GTF2B, IRAK2, HELLS, NCOR2, GNB5, PELP1, GPBP1L1, NEDD4L, RHBDF1, GPR176, TCF7L1, KEAP1, HIC1, GTF2H1, HINFP, PASK, HRAS, MYOCD, HADHA, PDGFA, PFKFB3, EIF5B, NACA, SP3, FOXP1, KDR, HOXD13, ERRFI1, ESRRA, MIER2, IGF1R, SIRT7, FGFR3, LEF1, MYO6, JAG1, GTF2F2, SMARCA2, PICK1, RGS3, KLF13, TGFBR1, GNMT, TBX1, HOXD10, UBC, PARP4, SGPL1, NARS2, NEK11, PBRM1, SLIT2, YEATS4, MARK2, PIM2, PLEKHG7, PAWR, ESRRB, GTF2IRD2B, MXD1, MNT, HES6, ERBB4, UHRF1, MLXIPL
Column: cb500018s_si_002.xls-Supplemental_Table_4-Unnamed_121
Caption: cb500018s_si_002.xls

Genes (71): SOAT1, GNPNAT1, NCBP2, KHSRP, PAWR, RNF128, PINK1, IGFBP5, PIM2, NFIA, GNMT, GSTA4, PBX1, NAPB, NEK5, FKBP4, MORC3, SMARCA2, ITPKA, NFKBIZ, MATK, FOXQ1, ETV5, NAV2, GPR37, MNT, NEDD4L, HOXD13, MYOCD, KEAP1, ESRRB, PAX6, HSPA8, SP8, MXI1, UHRF1, KANK2, MTRR, HBS1L, GTF2IRD2B, NEK11, PDGFRA, HIP1, UIMC1, PASK, GTF2F2, HRAS, RNF41, HINFP, NKX2-1, ELANE, PIGO, MRTFA, TCF4, PML, SH3PXD2B, LHPP, LARS2, HIC1, ERCC2, GUCY1A2, TEAD2, HES2, SLIT2, ZFP90, PER1, GTF2H1, MLEC, TLE1, ESCO1, KIF11
Column: cb500018s_si_002.xls-Supplemental_Table_4-Unnamed_122
Caption: cb500018s_si_002.xls

Genes (70): KLF13, PIGU, ZMIZ2, NEK11, MDFIC, NFKBIZ, ELL, GZF1, GUCY1A2, NCLN, TP53INP2, NPAT, NEK5, HTRA1, KIF26B, PINK1, LEF1, GTF2IRD2B, NCOA6, FLNA, GNPNAT1, PBX4, PFKFB1, ROR2, PCYT1A, GSTK1, HMCN1, SOAT1, GTF3C2, NACA, HINFP, GPSM2, TERF2, NEK7, FUBP1, PKN3, PHF5A, HYAL2, MMP15, NKAP, MXI1, ESCO2, INPP5K, ERCC3, NAPB, KCNH8, MXD1, LOX, HES4, PBX1, EYA3, GTF2H1, RNF168, KATNA1, HRAS, SNX6, NFIA, TCF7L1, SMARCA2, PPP2R3A, ETNK2, VPS72, HMG20B, PAX6, SP9, KIAA1217, HDAC1, SKIC8, MLXIPL, SOX17
Column: cb500018s_si_002.xls-Supplemental_Table_4-Unnamed_123
Caption: cb500018s_si_002.xls

Genes (69): HAT1, MNT, PCF11, GRB10, PBX4, METAP2, LPAR3, GZF1, NR3C1, NFKBIZ, PML, HES6, HUS1, PHF8, KCNJ11, GTF3C2, HOXD10, MYO10, ELOF1, NAE1, PBX1, MXI1, RPL13A, LGALS3, TRERF1, IQGAP1, HPD, GAR1, NDRG2, PDGFRA, GSX2, FMNL1, NCLN, NCOR2, GOT2, ERCC5, PLAAT3, NIN, HDAC4, NKAP, EZH2, LAMC3, HIP1, ZNF423, GUCY1A2, GTF2IRD2B, SP3, KCNIP3, NEK7, ESR1, SNX6, TESC, WT1, MORC3, ID4, NEK5, NMI, LEF1, SMURF1, ETV6, RPH3AL, WNT1, SOX17, SPTBN4, TEAD2, PIK3R2, PRAME, PKN3, KIF6
Column: cb500018s_si_002.xls-Supplemental_Table_4-Unnamed_124
Caption: cb500018s_si_002.xls

Genes (68): HDAC1, ESRRA, SP3, HDAC9, TRIM24, IDH2, HIC1, MRPL2, KEAP1, SOAT1, GTF2B, NKAP, WWP1, FAM120B, IGF1R, ENPP1, LEF1, FN1, PBX4, TFAP2A, GPBP1L1, HOXD13, ERCC6, RSL1D1, NIN, PTPA, SOX7, PRMT2, MTMR4, RXRA, WT1, GUCY1A2, MYO6, SOX17, NACA, EXOC4, STRN3, NPAT, NRG3, LRP5, PDK1, TERF2, HBS1L, PLK4, PLA2G4D, TESC, NDRG2, GZF1, LSM5, ITSN1, STIL, GSN, MEX3B, PCGF6, NEDD4L, NEK7, PITX3, HAT1, KSR1, NLRP7, KCNMA1, LRRC41, HYAL2, PCBD2, HMG20B, NMI, PIM2, NCBP2
Column: cb500018s_si_002.xls-Supplemental_Table_4-Unnamed_125
Caption: cb500018s_si_002.xls

Genes (69): PELP1, HMX3, SOX17, SOX7, TFAP2A, NARS2, PCBD2, PDK2, NPAT, TBCE, MLEC, NCBP2, RUFY1, PLAGL1, HDAC1, NFIA, HAT1, MUC20, TESC, EYA3, LGALS3, JAG1, ESR1, HRAS, NPM3, NMI, NUPR1, SP3, KHSRP, NLRP7, KDR, IDH3A, IGFBP5, GCHFR, PLA2G6, HELLS, NGFR, GUCY1A2, NEDD4L, NCOA6, MAK, PNPLA8, OAS1, ESRRB, GTF2F2, UBB, CCNQ, MRPL22, GZF1, STRN3, KTI12, PRNP, SALL4, PINK1, YAP1, HINFP, FOXC1, NAPG, ID4, PDE5A, PPP4R4, TFDP2, HDAC4, GPHN, EOMES, NIN, TBL1XR1, MACC1, ZC3H8
Column: cb500018s_si_002.xls-Supplemental_Table_4-Unnamed_126
Caption: cb500018s_si_002.xls

Genes (66): PDE5A, IKBIP, NAE1, ETV5, LGR5, IGF1R, KANK2, KLF13, PML, MMP15, HDAC1, HIP1, EZH2, NCOA6, IFI6, NLRP7, TFDP2, GTF2H1, HSPA8, HOXA6, SP3, TGFBR1, HES2, HDAC9, TBL1XR1, NPM3, ZNF217, HDAC4, TBX1, PER1, EPAS1, NGFR, NKX2-1, YEATS4, P2RX4, STRN3, PDE6G, TFAP2A, NFKBIZ, PTPA, GUCY2D, NPAT, IDO2, KIF11, NR3C1, MRPL3, FBXO43, MANBA, GSX2, PKN3, PLK4, UBC, PSAP, FOXP1, GCNT2, HAT1, OAS1, RYK, PRKAG2, NCOR2, ESRRA, NCBP2, LARS2, PFKFB1, SATB1, MAFA
Column: cb500018s_si_002.xls-Supplemental_Table_4-Unnamed_127
Caption: cb500018s_si_002.xls

Genes (70): NR3C2, HDAC4, KATNA1, SCARB1, NCOA6, LEMD3, ZFP90, NKAP, IL23R, EYA3, NPM3, SPAST, PTK2, TCF4, PDE6G, TFDP2, P2RX4, HDAC9, OAS1, KIF26B, LEF1, PRKAG2, SATB2, NLGN1, GTF2B, PLAAT3, TBX1, NELFCD, PML, NDST3, INPP5B, PHF5A, PDGFA, NKX2-1, IGFBP5, POLR1B, GTF2IRD2B, P2RY1, EPHA3, HTATSF1, NDUFAB1, TBX6, NR3C1, HELLS, GULP1, HOXD10, ESRRB, HDAC1, MAFK, NCOR2, PRKCG, LINGO1, TBL1XR1, MXD1, ZNF423, FGD4, NEDD4L, HES4, STRN3, PFKFB3, TGFBR1, MAP3K1, UHRF1, F11R, IGF1R, HMG20B, MAK, FSCN1, GEMIN4, MORC3
Column: cb500018s_si_002.xls-Supplemental_Table_4-Unnamed_128
Caption: cb500018s_si_002.xls

Genes (68): PIGO, P2RY1, GFI1, MTMR4, PRKCG, NMI, SPOCK1, MAML2, HES2, FUZ, SKIC8, NEDD4L, FA2H, EPHA4, NRBF2, LRP5, NR3C2, HES6, TGFBR1, SEMA6A, TCF7L1, FGFR3, ZMIZ2, HOXD13, PLA2G4D, P2RX4, POLR3A, TBX6, TP53INP2, TCF7, IQGAP1, ZSCAN10, SCAP, TCF4, P2RY2, KIF6, PMM1, PHF8, ILF2, NCOR2, PDGFRA, HMX3, HDAC4, NR3C1, NELFCD, NLGN1, EZH2, MAK, HLCS, HELLS, PRKG1, PTPRJ, ETV5, PASK, INPP5K, HBS1L, MAP4K5, KCNH8, HDAC9, GTF2F2, LOX, TBL1XR1, GTF3C2, IGFBP5, MXI1, PDGFA, NIN, HUS1
Column: cb500018s_si_002.xls-Supplemental_Table_4-Unnamed_129
Caption: cb500018s_si_002.xls

Genes (67): TEAD2, FZD4, TRERF1, ADGRL2, PRAME, STEAP4, HSPA8, P2RY1, NEDD4L, PXN, MAML2, KSR1, NELFCD, KCNIP3, HES2, HES4, MAP3K1, TCF4, HDAC1, EYA3, HYAL2, WNT1, PDGFRA, P2RX4, NR3C1, SFRP1, PNPLA3, HDAC9, PLA2G6, NR3C2, TCF7L1, MACC1, NFIA, PIK3R2, NPAT, PASK, MAPK1, P2RY2, MUC20, HELLS, ZNF423, IREB2, PAWR, SFPQ, OAS1, NKX2-1, PITX3, TICAM1, GFM1, HM13, PHF5A, FLNA, TBX6, FAM120B, NACA, HIC1, PRKG1, GTF2H1, NEK11, PRKG2, IL23R, HNRNPF, INPP5K, EPHA5, GZF1, NRBF2, IQGAP1
Column: cb500018s_si_002.xls-Supplemental_Table_4-Unnamed_130
Caption: cb500018s_si_002.xls

Genes (67): F11R, GGT7, PRKG2, KCNJ11, HINFP, SFRP1, HNRNPH3, RAC1, CCNQ, ID4, TESC, ISCA1, NRBF2, MAP3K19, P2RY1, NFIA, WT1, SFRP2, PIM2, PHF8, HES4, LRP5, JAG1, OAS1, HELLS, PLAGL1, TCF7L1, HES2, EPHA7, TCF4, INPP5K, PHF5A, GTF2IRD2B, P2RX4, NEK7, PASK, P2RY2, PAX6, HAT1, PRMT2, PDGFRA, TNFRSF13C, PAWR, TBX1, PLK4, NAE1, HRAS, FBN1, NLGN1, MAPK9, HES6, PNPLA8, HDAC4, TEAD2, MAPK15, MAPK1, IQGAP1, HTATSF1, GAS2L3, PRDM2, MAFA, KTI12, NPM3, NFKBIZ, FLT3, TICAM1, TRIM24
Column: cb500018s_si_002.xls-Supplemental_Table_4-Unnamed_131
Caption: cb500018s_si_002.xls

Genes (65): UBB, GLI3, PINK1, TCF7, HIC1, RAF1, PAX6, GAS7, PHF8, IGF1R, HUS1, TESC, OAS1, HSPA8, NFKBIZ, TCF7L1, P2RY1, MAP4K5, NCBP2, PDK1, HDAC9, MAPK6, PAH, PML, SFRP2, SGK3, NKAP, MBNL1, MAK, GTF3C2, MAP3K1, JAM3, KCNQ1, ITSN1, FNDC1, FGF19, TERF2, PDE5A, MAPK9, FGD4, HDAC1, PASK, FBXO43, PBX1, EPRS1, HIP1, TP53INP2, NR3C1, MDFIC, NDUFAB1, IQGAP1, HES4, HOXA6, NEURL3, LARS2, HES2, PIM2, HES6, YAP1, PRPS2, TFAP2A, PLPP5, PRNP, PRMT5, IRAK2
Column: cb500018s_si_002.xls-Supplemental_Table_4-Unnamed_132
Caption: cb500018s_si_002.xls

Genes (60): IGFBP5, HIC1, HES6, PIM2, MAPK1, GLRX2, YEATS4, PDE5A, TCF7L1, PPEF1, PITX3, PBRM1, LEMD3, RAPGEF4, MDFIC, SIN3A, NR3C2, HMG20B, SNU13, POLR1B, UBC, PRPSAP1, TFAP2A, TERF2, MCM6, PDK2, NEDD4L, HINFP, ITSN1, HTRA1, MAML2, FGD4, TGFBR1, GCHFR, GZF1, MED30, PBX4, PASK, FGFR3, ILF2, ERBB4, HOXD10, TFDP2, PDE6G, MAPK9, NMI, PKIG, NCOA6, PROX2, NUPR1, PTK2, FOXC1, PMM1, KDR, PAWR, HES4, JAG1, HDAC4, FGF19, TRERF1
Column: cb500018s_si_002.xls-Supplemental_Table_4-Unnamed_133
Caption: cb500018s_si_002.xls

Genes (66): HINT1, POLR3A, TGFBR1, PKN3, PPM1J, RASA4B, FKBP4, HES6, PFKFB1, PAWR, PITX3, PRPSAP2, PAX6, KCNIP3, MAK, NKAP, P2RX4, HIC1, INPP5K, HMX3, UHRF1, PTK7, TEAD2, NCOR2, PSPC1, MDFIC, GNA11, HINFP, TFAP2A, NRBF2, HAT1, ERCC2, MAPK15, FGF19, PDE4C, HDAC9, HUS1, MATK, JAG1, FOXJ3, TGIF1, FGFR3, SLC2A1, PBX1, SIRT7, PDGFRA, PCBD2, MED30, HOXD13, TLE1, P4HA2, PNPLA3, KLF13, NEK11, HIP1, PDE6G, ILF2, GEMIN4, KEAP1, TRIM24, MAP3K1, NPAT, MEF2C, TFDP2, PLAGL1, ZFP90
Column: cb500018s_si_002.xls-Supplemental_Table_4-Unnamed_134; cb500018s_si_002.xls-Supplemental_Table_4-Unnamed_134
Caption: cb500018s_si_002.xls

Genes (67): MED30, RASGEF1A, PBX4, SLC30A5, NPM3, KCNMA1, PDGFRA, PBRM1, MBNL1, PLK4, TNNT2, HRAS, RABEP2, MAPK6, MAP3K1, PML, HDAC1, UIMC1, FICD, FGFR3, MIER2, GNMT, P4HB, TGFBR1, PDE4C, IGF1R, NMI, TGIF1, MAPK1, NELFCD, PDK1, HSPA8, HOXA6, HINFP, LEF1, PTMA, NDST3, HELLS, UBB, SLIT2, P2RY1, OAS1, FOXL2, PSAP, IREB2, PFKFB3, ERCC3, FLNA, MEF2C, FGL1, TESC, NEK7, MARK2, HMG20B, PPP2R3A, PRAME, INPP5K, PLAGL1, PDE5A, ZMIZ2, HIC1, KIF26B, HIP1, KCNJ11, GNB5, KANK2, PNPLA8
Column: cb500018s_si_002.xls-Supplemental_Table_4-Unnamed_135
Caption: cb500018s_si_002.xls

Genes (63): MEF2C, KCNMA1, HOXD10, KATNA1, SKIC8, PBX1, GPHN, LEMD3, SMARCA2, ZNF423, HDAC4, PDE5A, PCF11, TICAM1, HTATSF1, PDE6G, PAH, MITF, PTPA, NELFCD, MATK, HINFP, IRAK2, NR3C1, PDK1, HIP1, PIM2, KANK2, PDK2, ERCC6, CAVIN1, MAPK9, FLT3, MIER2, MAP3K19, PSMA3, FLNA, PLPP5, RGL2, NEURL3, GNMT, KDR, SLIT2, P2RY2, TGFBR1, PNPLA3, NOP10, FOXP1, LAMC3, HMG20B, UBC, FICD, POU4F1, HES2, TPD52, PRDM2, HTR7, RAF1, TIA1, PML, FKBP4, NEDD4L, HNRNPF
Column: cb500018s_si_002.xls-Supplemental_Table_4-Unnamed_136
Caption: cb500018s_si_002.xls

Genes (67): MDFIC, PRIM1, PINK1, HUS1, POLE4, MARK2, PDGFA, KCNH8, HOXD13, FLNA, PBX4, RBL2, PCGF6, HES4, LCP1, PSMA4, SPTBN4, GPM6A, PAWR, FN1, KCNIP3, IFI35, HIP1, PPP2R3A, PDE6G, MIER2, POU4F1, NFIA, IREB2, P4HB, FOXP2, SNX6, PARP10, GNPNAT1, HOXD10, HMX3, MAP4K5, TIA1, KIF26B, METTL8, PPEF1, RFC2, PFKFB1, NOP2, RGS10, UHRF1, MRTFA, LINGO1, WNT1, MBNL1, SPMAP2, NR3C2, HMG20B, TNFRSF13C, TICAM1, MITF, HDAC9, USF3, RAPGEF4, PDK2, ERRFI1, PPP4R1, TRIM13, JAG1, FLT3, NOP10, TIPIN
Column: cb500018s_si_002.xls-Supplemental_Table_4-Unnamed_137
Caption: cb500018s_si_002.xls

Genes (66): PRKAG2, HOXD10, MRTFA, TLE1, PABPC4, PPM1J, FNDC1, HES6, TPD52, NUPR1, FLT3, PDGFA, POLI, FOXQ1, LRP5, JAG1, PTPA, UPF3B, PKN3, MIP, PFKFB1, MLXIPL, IDH3A, PAX6, RELB, HOXD13, UIMC1, UBE4B, JOSD2, PRMT5, HELLS, PCBD2, PFKFB3, METAP2, KCNIP3, LEF1, MDFIC, IFI6, HMX3, RFC2, PCNA, NRBF2, TNFRSF13C, WT1, KEAP1, FOXC1, HMG20B, ESCO1, TP53INP2, KLF13, GOT2, MAPK1, HNRNPF, PDGFRA, MATK, HS2ST1, RFC3, SOX17, STIM1, GPSM2, PSMB2, NFKBIZ, PARP4, RGS12, TIPIN, NPAT
Column: cb500018s_si_002.xls-Supplemental_Table_4-Unnamed_138
Caption: cb500018s_si_002.xls

Genes (67): ESCO2, RFC3, KHSRP, FOXC1, PIGU, HOXD10, MED30, MXI1, SOX7, SKIC8, HRAS, MAPK15, PAH, HNRNPF, TTLL7, STXBP2, P4HA2, USH1C, KSR1, RLF, PDGFRA, HNRNPH3, PROX2, MITF, NKAP, TLE1, HES2, KCNJ11, GSN, MEX3B, PCF11, PRKCG, PBRM1, PFKFB3, HOXD13, KDR, YAP1, NPM3, TRERF1, MCCC1, ILF2, PIM2, FOXJ3, IGF1R, PRKAG2, MLXIPL, RGS20, FUBP1, PASK, MAD1L1, TLE4, PPP2R3A, PSMD4, HIC1, FNDC1, KANK2, LFNG, TP53INP2, POLN, GPBP1L1, OAS1, RFC4, PLK4, PHF5A, PELP1, PAWR, HS3ST3A1
Column: cb500018s_si_002.xls-Supplemental_Table_4-Unnamed_139
Caption: cb500018s_si_002.xls

Genes (67): TRIM24, HINFP, SYT9, HES4, MAP3K1, PTPA, USH1G, PYM1, PSPC1, HSPA8, HOXD10, IGFALS, LGR5, HRAS, PRKCG, TRERF1, PER1, KLK3, HOXD13, P2RX4, TLE4, PBX1, MAPK6, INTS8, MOSPD3, PCLAF, ROR2, GPHN, MLEC, MYO6, RGS3, NR3C1, HNRNPH3, TXK, NMI, SP3, PINK1, MEF2C, FOXJ3, MCM6, POLR1B, MNT, GULP1, PNPLA8, P4HB, RFC4, ESR1, WNT1, PIK3R2, FOXC1, PAX6, YEATS4, LEF1, FZD4, FOXL2, PHF8, MXI1, LCP1, KCNH8, PRKG1, PIGU, KCNQ1, PIM2, HOXA6, RNGTT, PSME2, PCGF6
Column: cb500018s_si_002.xls-Supplemental_Table_4-Unnamed_140
Caption: cb500018s_si_002.xls

Genes (69): NPAT, MAPK1, PRKG2, FRAT2, IGFBP5, HOXD13, PCLO, NR3C2, HOXD10, MYOCD, PTPA, PHF5A, PRMT2, MAPK9, RPS6KA2, HOXA6, GSTA4, HTATSF1, PIM2, POLR1B, TACR1, KDR, LETM1, HRAS, GAS1, LFNG, ZFP90, MICAL3, HSPA8, TRIM24, WT1, PINK1, PPP4R1, WNT1, PAH, PTK2, FOXJ3, PIK3R2, PDE6G, RGS5, TRIM71, HIP1, KSR1, UNC45A, HES6, PKN3, ROR2, MIER2, KLF13, MMP15, ESRRA, KANK2, POLR3A, PAWR, RRN3, LINGO1, MXD1, PBRM1, FOXP1, KCNIP3, PBX4, PTMA, STRN3, MYO6, MRAS, UBB, HAT1, FOXL2, PCNA
Column: cb500018s_si_002.xls-Supplemental_Table_4-Unnamed_141
Caption: cb500018s_si_002.xls

Genes (68): KCNIP3, PINK1, MAPK15, HRAS, PLK4, LARGE1, MITF, HTATSF1, MARK2, PARP10, PCNA, LFNG, POMT2, NRBF2, TSC22D3, PTPRJ, HUS1, LOX, PBX1, POLR3A, FOXP2, IL23R, FUT8, PIM2, PCBD2, GSTK1, UBB, PSMA3, WT1, HSPA8, PRPS2, USH1C, PAX6, UBC, HDAC1, MYH3, MYOCD, KEAP1, PITX3, RHBDF1, ESRRB, KAT6A, PRKAG2, FOXP1, HOXD13, MORC3, RPS6KA2, GAS7, NPM3, PKN3, HIC1, TRIM71, RYK, FOXL2, HMG20B, MXI1, PDGFRA, TESC, TBL1XR1, YAP1, CAVIN1, PELP1, RUNX1T1, PHF8, LPAR3, L2HGDH, HOXD10, ZMIZ2
Column: cb500018s_si_002.xls-Supplemental_Table_4-Unnamed_142
Caption: cb500018s_si_002.xls

Genes (70): TBX6, MYO6, PER1, LRP5, SCN8A, PRDM2, PINK1, PBRM1, PHF8, NACA, PCF11, USH1G, TSC22D3, RHOV, PSMA4, HOXD13, LEF1, PRPSAP1, RBL2, HYAL2, MAPRE1, UHRF1, HDAC4, NR3C1, HTATSF1, HPD, PLK4, TFAP2A, ZNF423, MRAS, SALL4, YEATS4, PITX3, PXN, KHSRP, PABPC4, UBC, GFI1, PLAGL1, PDE5A, HMX3, GSX2, PTPA, KAT6A, FOXP2, YAP1, PNPLA8, LHPP, KLF13, HSPA8, PBX4, ADGRL2, LARGE1, UBB, MRPL2, HINFP, HUS1, PATJ, ILF2, PRKCG, PARP4, KCNQ1, MATK, ETV5, FOXQ1, MRTFA, RYK, FOXP1, FZD4, PLEKHG4
Column: cb500018s_si_002.xls-Supplemental_Table_4-Unnamed_143
Caption: cb500018s_si_002.xls

Genes (68): MTRR, MRPL22, RELB, PRPSAP2, FRAT2, PTPA, SCN8A, MDFIC, KEAP1, KLF13, SATB1, NSD3, NACA, LTA4H, PML, LIMCH1, MACC1, FOXQ1, EYA3, PSMB2, NR3C2, SGK3, PLEKHG7, UBC, MCCC1, GLG1, INPP5B, NCOA6, LRP5, HTATSF1, HNRNPF, PCF11, PNPLA8, INPP5K, TCF4, PAN2, UHRF1, MYOCD, ID4, RNF41, PRIM1, PICK1, ZFP90, MLXIPL, HIP1, PYDC1, LEF1, PLEKHG4, HYAL2, PLAGL1, HDAC9, PBX1, GTF2B, YEATS4, PRKG1, NAE1, HSPA8, UPF3B, KLK3, FOXP2, PHF5A, UBB, PCGF6, GAL, PASK, PRKAG2, TGFBR1, PDE6G
Column: cb500018s_si_002.xls-Supplemental_Table_4-Unnamed_144
Caption: cb500018s_si_002.xls

Genes (65): SGK3, PBX4, NCOR2, PLEKHG7, EZH2, IGF1R, NARS2, GLI3, LHPP, ZMIZ2, NACA, MAP3K1, MAFA, KHSRP, UPF3B, ZFP90, IREB2, GTF2F2, PTPA, PAWR, INPP5K, HUS1, POFUT3, PRKAG2, TNK2, PSAP, MRPL3, ID4, UBC, PSMD4, HELLS, FZD4, TCF7L1, UHRF1, PML, PCNA, MYH3, HNRNPH3, NCBP2, SATB2, ROR2, PRKCG, PCGF6, POU4F1, PRKG2, MEF2C, MACC1, NRBF2, WNT1, SKIC8, RLF, HMG20B, MXI1, GAPVD1, PAX6, FOXQ1, PIGO, LEF1, MCM6, HTATSF1, RAB3GAP1, SLC22A5, LIMD2, PDGFA, PHF8
Column: cb500018s_si_002.xls-Supplemental_Table_4-Unnamed_145
Caption: cb500018s_si_002.xls

Genes (66): HGSNAT, PCBD2, PIGU, LRP5, NCBP2, PDE6G, PABPC4, SLC22A5, GLRX2, WT1, MICAL3, GAS1, PPP2R3A, RNGTT, MYO10, RAC1, UIMC1, SKIC8, PTK2, PCLAF, MYO6, SMARCA2, KANK2, ILF2, HUS1, MAPK1, IGFBP5, GABARAPL2, IGF1R, PELP1, PYM1, PAX6, PCNA, NEDD4L, PRKCG, FAM120B, ZNF423, LEMD3, HOXA6, SETD1A, PRPS2, PML, PRKG1, PRKAG2, UHRF1, LMLN, MTMR4, MAML2, ZMIZ2, PSME2, MGLL, PMM1, MAFA, NAV2, NCOA6, TRPV6, GTF2H1, FZD4, HMX3, HYAL2, FUT8, PITX3, IQGAP1, PDGFRA, TERF2, RPH3AL
Column: cb500018s_si_002.xls-Supplemental_Table_4-Unnamed_146
Caption: cb500018s_si_002.xls

Genes (65): HOXD10, PEX11G, YAP1, GABARAPL2, USP4, PELP1, PTK2, MITF, PRAME, LINGO1, PIM2, MATN1, UIMC1, HNRNPF, CCNQ, MTX2, MACC1, PRPSAP1, TFAP2A, GTF2IRD2B, RPL13A, SMC5, ILF2, KCNIP3, SFPQ, ID4, PBRM1, MYOCD, PCF11, TUB, SMARCA2, MAP3K1, NCOR2, FUZ, INPP5K, PER1, MYO19, PRKG2, WNT1, MAFK, PDGFRA, IRAK2, PTPN18, IGFBP5, PTPA, LONRF3, NCOA6, PRKG1, PYM1, MORC3, KLF13, IDH3A, GBP1, PRKCG, PLAGL1, RYK, PAWR, POLR1B, HIP1, ZNF423, GPBP1L1, NFIA, RAF1, PPP2R3A, GAL
Column: cb500018s_si_002.xls-Supplemental_Table_4-Unnamed_147
Caption: cb500018s_si_002.xls

Genes (66): VPS72, PRPS2, IGF1R, IQGAP1, MLXIPL, WT1, WNT1, USP4, NFKBIZ, ILF2, POLR3A, H2BC12, PTK7, IRS4, NEDD4L, PAX6, PRPSAP2, MBNL1, TGIF1, NCOR2, HOXD13, INPP5B, LRP5, SPAST, SMC5, PRMT2, HNRNPH3, PIK3R2, RBL2, USE1, FZD4, MAFA, SIRT7, GTF3C2, PHF5A, PCGF6, RPL9, PRKAG2, LARS2, PXN, MAP4K5, GAS7, KAT6A, MYO6, MUC20, PRAME, PRKG1, KEAP1, PHF8, GRB10, PINK1, PRKG2, MRAS, LOX, GDF5, PBX1, SECTM1, INPP5K, ZC3H12A, FBXO43, MAK, GAL, PML, PTPN21, IDO2, PER1
Column: cb500018s_si_002.xls-Supplemental_Table_4-Unnamed_148
Caption: cb500018s_si_002.xls

Genes (63): LPAR3, GAL, NEDD4L, PMM1, PICK1, YAP1, NAE1, ILF2, MAPK1, HPD, VPS72, NDRG2, LPP, PRKG2, IRAK2, WDR44, MAK, SPAST, PKN3, PRKCG, FGD4, PTK2, RPLP1, MEF2C, WNT1, HOXA6, NACA, RAB25, PCNA, GAS1, MTRR, GFI1, GZF1, GTF2B, REST, PIM2, PBRM1, ZNF423, NKAP, PSAP, SPEF2, MAD1L1, PHF8, PBX4, PRPS2, ITPKA, NELFCD, PRAME, KHSRP, INPP5K, WT1, SFRP1, LEF1, MAML2, H2AC21, PRNP, PRMT2, RAF1, PTPRJ, PHF5A, SOX17, MNT, NFIA
Column: cb500018s_si_002.xls-Supplemental_Table_4-Unnamed_149
Caption: cb500018s_si_002.xls

Genes (67): NKX2-1, PXN, PRDM2, IRAK2, SFRP2, TIA1, PBX1, PITX3, RAB26, GTF2F2, MAML2, FGF19, MAPK1, GAS1, PCLAF, REST, PTK7, PELP1, PLSCR2, WNT1, NFKBIZ, MYH3, PRPS2, GIT2, LRRC41, ITPR2, PTK2, HSPA8, INPP5K, GAS7, HLCS, WT1, PLK4, MIP, ZSCAN2, YEATS4, PCF11, MAP3K1, NFASC, PRMT5, MORC3, SPEF2, RELB, PRNP, IREB2, POLR1B, NCBP2, GLI3, RPS15, MAPK15, NAE1, HAT1, YAP1, HOXD10, SOX7, NARS2, LTA4H, JAG1, STK32B, RGS10, PSAP, NEIL2, PIGO, INTS8, PRMT2, PHF8, LGALS3
Column: cb500018s_si_002.xls-Supplemental_Table_4-Unnamed_150
Caption: cb500018s_si_002.xls

Genes (64): PLOD2, MCM6, NAV2, LTA4H, MAPK9, GLRX2, LSM5, MTMR4, PSMA3, GFI1, NFIA, PER1, RAB5C, RPS18, JAG1, IQGAP1, PSAP, MITF, WT1, MAPK1, NPAT, STK32C, RAB2B, HOXD13, SIAH1, WWP1, GLI3, NGFR, RGS20, POLR3A, MYO10, HDAC1, PRIM1, ITSN1, PTPN18, SP110, NCOA6, REST, PCGF6, PRPS2, NKAP, LUC7L2, HMG20B, NDUFAB1, ZFP90, PLAGL1, RGMB, PTK2, PBX4, GTF2H1, TIPIN, PITX3, KANK2, KLF13, STK32B, IREB2, YEATS4, FGFR3, HTATSF1, GAS7, RAB25, PML, PTK7, PIGU
Column: cb500018s_si_002.xls-Supplemental_Table_4-Unnamed_151
Caption: cb500018s_si_002.xls

Genes (63): PRPSAP1, HPD, MXI1, ZFP90, GCNT2, NFKBIZ, NCOR2, MDFIC, MNT, PCF11, KANK2, PTK7, PTK2, NEDD4L, MAP3K1, RGMB, GTF2IRD2B, YWHAE, PHF5A, HUS1, MYO19, PML, PTPN21, FICD, JAG1, MACC1, NR3C1, RAB26, LARGE1, RPS23, PTPRJ, PIM2, MAK, TLE1, GIT2, NCBP2, RAB6A, NHS, SIPA1L3, RLF, PLAGL1, RGS3, PELP1, RAB5C, HDAC4, GLRX2, NKX2-1, WWP1, PRAME, KCNH8, PSMA4, IRAK2, MARK2, HPS3, STK32C, PRIM1, ZMIZ2, GNA11, RAB25, SP8, STK40, PRKAG2, MAPK15
Column: cb500018s_si_002.xls-Supplemental_Table_4-Unnamed_152
Caption: cb500018s_si_002.xls

Genes (61): KCNIP3, FLNA, PRDM2, MORC3, PRPSAP2, PINK1, NRBF2, RGS5, GNG7, RAB6A, RPS24, NEK11, MANBA, PSMB2, SLC44A2, PRKCG, ZNF423, MACROD1, MED30, NEDD4L, RAB25, PER1, KCNH8, HDAC9, JAG1, PTPRJ, SP9, MAPK9, LEF1, SNU13, HSPA8, ZC3H8, MYOCD, PMM1, GNB5, YWHAE, GLG1, PML, NKX2-1, RAB2B, PRMT5, MYO6, ZMIZ2, GZF1, HRAS, PHF8, MATK, RNF168, STK40, NPAT, IDH3A, TLE4, GDF5, RLF, KANK2, PXN, STYK1, PCGF6, MAPRE1, RAF1, RAB26
Column: cb500018s_si_002.xls-Supplemental_Table_4-Unnamed_153; cb500018s_si_002.xls-Supplemental_Table_4-Unnamed_153
Caption: cb500018s_si_002.xls

Genes (63): RAB26, RFC3, SUCLA2, KCNH8, HTATSF1, PSMD4, HAT1, GLI3, HELLS, ZNF423, KCNIP3, RAC1, KCNQ1, PAWR, RAB2B, MEF2C, MOSPD3, RAB5C, MAFA, POLR1B, SLIT2, PROX2, TBL1XR1, GNG7, NACA, KEAP1, GFI1, PRIM1, RABEP2, PKN3, GNMT, RPS7, RNF187, STYK1, TRIM24, NFIA, POLI, POLE4, HSPA4, NLGN1, NEK5, KANK2, MAP3K1, PHF5A, NKAP, MARK2, PITX3, MDFIC, PCNA, IDO2, PTK2, KDR, FLT3, ZNF217, PRKG1, NEK7, NR3C1, RNF168, NAE1, LTA4H, PXN, ZC3H8, RUNX1T1
Column: cb500018s_si_002.xls-Supplemental_Table_4-Unnamed_154
Caption: cb500018s_si_002.xls

Genes (61): POLR3A, PRPS2, PLK4, ILF2, HSPA8, NEURL3, NEK7, NFKBIZ, KEAP1, PELP1, MBNL1, PAX6, NMI, HDAC1, TBX1, HES2, PRKAG2, MACC1, RAB2B, KHSRP, MAFK, GGN, PHF8, SYN1, FNDC1, RAB5C, NR3C1, KPNA5, RND3, KCNH8, NAE1, MED30, SUCLA2, GPBP1L1, MAP4K5, PRKG2, TRIM71, RAB6A, GLRX2, POMT2, KCNIP3, PSME2, ZNF217, ROR2, NARS2, RRN3, POLN, RNF187, RAC1, SCARB1, HUS1, SMURF1, PTK7, RAF1, MRAS, ADGRA3, NRBF2, MEF2C, PLAGL1, ZNF423, MGLL
Column: cb500018s_si_002.xls-Supplemental_Table_4-Unnamed_155
Caption: cb500018s_si_002.xls

Genes (61): RAB5C, MGLL, TGFBR1, NAV2, PRMT5, NRCAM, SYN1, NOP10, NCOR2, PRPSAP1, IDH3A, HYAL2, TBX6, MCCC1, KDR, MYH3, KLF13, FOXC1, MAFA, GPR176, RAPGEF4, ZNF423, PML, MGST2, PAWR, RABEP2, GNG7, KHSRP, HDAC4, MAK, KCNIP3, PRAME, RPS6KA2, NIN, KREMEN2, GGNBP2, RRN3, POLR1B, TSC22D3, HES4, PER1, RUNX1T1, MEF2C, RAF1, PRNP, ZSCAN10, KCNQ1, RAB6A, GRB10, PTK2, PBRM1, SERPINB1, PLOD2, NKAP, MAPK1, PITX3, NUPR1, SNX14, PPEF1, INTS8, ROR2
Column: cb500018s_si_002.xls-Supplemental_Table_4-Unnamed_156
Caption: cb500018s_si_002.xls

Genes (59): HDAC9, PSAP, PAX6, RASA4B, PBX1, KEAP1, SNX6, KSR1, NCBP2, IDO2, PLAGL1, TCF7, NOP2, PHF5A, MYO6, NKX2-1, RAB6A, NLRP7, ZSCAN10, HES6, MIER2, GPR37, MAPK15, PRDM2, RASD1, KLF13, RAPGEF4, GNMT, TLK1, GLG1, PMM1, MAML2, RAF1, MITF, POLR3A, NRG3, PML, RXRA, TGFBR1, RABEP2, RPS6KA2, LEF1, PXN, PPM1J, UBB, METAP2, RYK, PROX2, IFI6, GRM3, FOXJ3, RAC1, MAFK, SERPINB11, PRPSAP2, NDRG2, P4HA2, IREB2, PCLAF
Column: cb500018s_si_002.xls-Supplemental_Table_4-Unnamed_157
Caption: cb500018s_si_002.xls

Genes (57): RASGEF1A, LRP5, PRAME, RFC3, RAF1, MRTFA, SAR1B, SALL4, PRPS2, GLI3, MAK, SERPINB6, MAPK6, TLK1, ILF2, IGF1R, PTK2, NEDD4L, RFC2, FOXL2, NPAT, SOX17, PBX4, TNIK, GPSM2, HELLS, KANK2, NT5C2, PPP2R3A, HGSNAT, RRN3, PRIM1, MLXIPL, GPBP1L1, GTF2B, KHSRP, P4HB, PBRM1, PML, PHF8, PMM1, NEK11, RAC1, RNGTT, RASA4B, UBC, PSPC1, POLR1B, MAPK1, MEX3B, LEF1, MYOCD, NUPR1, TCF7L1, MITF, RABEP2, KLF13
Column: cb500018s_si_002.xls-Supplemental_Table_4-Unnamed_158
Caption: cb500018s_si_002.xls

Genes (59): PABPC4, LRP5, PATJ, MAML2, TNIK, PITX3, GLRX2, PBXIP1, PPP4R1, SOX7, POLR1B, RXRA, MNT, P2RY1, SATB2, SGK3, MICAL3, SATB1, MBNL1, RAC1, FOXP1, PTMA, HES2, INTS8, KCNIP3, GTF2F2, KLF13, PTPRJ, TFAP2A, POLE4, RASD1, RAF1, RND3, NEK5, PRPSAP1, MACC1, HIC1, RASGEF1A, UHRF1, ROR2, SFRP1, POLR3A, TNK2, MRTFA, NACA, LARS2, NR3C1, OAS1, MLXIPL, PRDM2, REST, PRKAG2, NPM3, NGFR, GRB10, RFC3, LEPR, MAPK9, PBX1
Column: cb500018s_si_002.xls-Supplemental_Table_4-Unnamed_159
Caption: cb500018s_si_002.xls

Genes (60): PAH, RAF1, NEK7, PCBD2, HES4, MUC20, GNA11, P2RY2, RAPGEF4, PRAME, MAPK1, NKAP, MCM6, GSN, PRIM1, GRM3, MACC1, MORC3, IREB2, RPS6KA2, TPK1, MLXIPL, INPP5K, LFNG, SGPL1, RFC2, GTF2H1, STARD13, LDLRAD3, KCNQ1, PRKCG, PRPSAP2, CAVIN1, NR3C1, PRMT5, TFDP2, PBX4, LEF1, SFRP2, RFC4, UIMC1, MAFA, RELB, FOXP2, TNK2, RGL2, PLAGL1, SCAP, NAV2, P2RX4, MICALL2, POMT2, POLR3A, REST, SALL4, MNT, QSOX1, NRBF2, SATB2, HINFP
Column: cb500018s_si_002.xls-Supplemental_Table_4-Unnamed_160; cb500018s_si_002.xls-Supplemental_Table_4-Unnamed_160
Caption: cb500018s_si_002.xls

Genes (63): RFC3, GTF2B, IQSEC1, MCM6, PROX2, MDFIC, SETD1A, STRN3, TGIF1, USP4, PARP10, MYO10, PSPC1, HIP1, PRDM2, SLC44A2, LEF1, NKX2-1, PAFAH1B1, RASD1, RGS10, FOXQ1, PAWR, GTF2IRD2B, RAC1, PPEF1, PBXIP1, RGL2, PRMT5, MTMR4, RHOV, SATB2, MRPL2, LRP5, KEAP1, MMP10, HES6, RYK, POP1, TPK1, REST, GNPNAT1, NIN, PCGF6, SGK3, NCOA6, GTF2H1, MARK2, RPN1, KANK2, RAPGEF4, RBL2, PRKG1, LGALS3, PML, LGR5, P2RY1, SCARB1, MAK, TPX2, MXI1, MAFA, NR3C2
Column: cb500018s_si_002.xls-Supplemental_Table_4-Unnamed_161
Caption: cb500018s_si_002.xls

Genes (60): SAR1B, NCOR2, PRKG2, GNPTAB, LSM5, NRBF2, NR3C1, LRP5, RPS6KA2, PRPS2, RASD1, PAX6, MAML2, PCNA, KHSRP, RND3, MACC1, SIN3A, MXI1, RELB, SULF2, PCBD2, SFRP1, LINGO1, TXK, POLI, MRPL22, NLRP7, FUBP1, SCAP, TPX2, RGMB, PARP4, MMP11, HMG20B, SLC44A4, RGS10, SFPQ, P2RY2, PTMA, MDFIC, ISCA1, RFC2, PPM1J, PRIM1, MYO6, GTF2F2, NELFCD, RAF1, KCNIP3, RFC4, MATK, MED30, PROX2, MAK, GUCY1A2, HIC1, PPIG, VPS72, RGS12
Column: cb500018s_si_002.xls-Supplemental_Table_4-Unnamed_162
Caption: cb500018s_si_002.xls

Genes (57): PRPSAP1, RGS20, SFRP1, NUPR1, MDFIC, MAML2, KATNA1, RFC3, PCLAF, MYOCD, RFC2, MED30, MRPL3, PCGF6, PABPC4, TXK, PBRM1, PASK, KCNQ1, RYK, RNGTT, PRMT2, MAFA, GPM6A, SGK3, POLN, CAVIN1, HINFP, RAPGEF4, GUCY2D, MACC1, HMX3, PSPC1, LPAR3, RGS12, NFASC, GTF2H1, SFRP2, SRP54, FZD4, RHOV, SIRT7, MAP3K1, RLF, MEF2C, WNT1, PPP2R3A, PRKAG2, THAP1, NT5C2, PRAME, GZF1, SLC11A2, UBA2, TBX1, MMP15, PER1
Column: cb500018s_si_002.xls-Supplemental_Table_4-Unnamed_163
Caption: cb500018s_si_002.xls

Genes (59): PAX6, MEF2C, HNRNPF, RND3, RDH10, WT1, RLF, MAFA, UBA2, KCNA7, METAP2, PTMA, GTF2IRD2B, SSU72, PCNA, RGS20, RBL2, MAK, GPSM2, OAS1, POLR1B, RFC4, MAPK1, UBE2G1, PHF5A, GULP1, PRMT5, PRPSAP2, PPP4R1, KEAP1, LPAR6, PAN2, SLPI, MIER2, MAP3K1, KAT6A, NGFR, SOX17, MORC3, TCF7L1, HIP1, HAT1, TP53INP2, SIN3A, SGPL1, RNF168, SCLY, MACROD1, PBX1, PRDM2, NACA, KLF13, PARP10, SFRP2, RGS3, GABARAPL2, RFC3, MTMR4, ROR2
Column: cb500018s_si_002.xls-Supplemental_Table_4-Unnamed_164
Caption: cb500018s_si_002.xls

Genes (62): HBS1L, NHS, WWP1, PCDHB15, MEX3B, NAE1, MAPK1, PDE6G, HDAC1, POLR3A, RDH12, PSPC1, KCTD6, KHSRP, MAFA, GUCY1A2, RFC4, RPS6KA2, SIRT7, RGS5, SMAP2, PASK, UBE2G1, TRIM24, HNRNPH3, RNF187, MAPK15, RGS3, UBE2L3, PRKCG, ADGRL2, HMG20B, MAML2, PSMA3, CAVIN1, P2RX4, MGLL, RELB, PRIM1, SEPSECS, PBX4, PHF8, PARP4, MAK, RHOV, PROX2, SULT1C4, MRTFA, SLC44A2, NACA, GAL, MTMR4, TFAP2A, SOX7, GSN, LARS2, P2RY1, RNGTT, SIN3A, NCBP2, MTRR, PER1
Column: cb500018s_si_002.xls-Supplemental_Table_4-Unnamed_165
Caption: cb500018s_si_002.xls

Genes (60): PRAME, RND3, NKX2-1, MAPK15, SNX6, PSMA4, MLEC, MGST2, PIM2, GZF1, RHOV, HDAC4, NCBP2, RYK, SULT2B1, REST, PDE5A, MTRR, GSX2, SETD1A, HNRNPF, UBE2L6, PAWR, LRP5, HOXA6, PTMA, MAP3K1, SIRT7, PAFAH1B1, RGS5, NCCRP1, MAML2, RBL2, PRMT5, PRPS2, MLXIPL, LEF1, ROR2, UBE2L3, PCLAF, PCNA, GAS1, MXD1, SLC44A4, MAPK9, PBXIP1, MAFK, YWHAE, PHF5A, PDGFRA, PRKG1, TXK, RFC3, SMARCA2, P2RY1, HDAC1, RHBDF1, RPL13A, SP110, TGFBR1
Column: cb500018s_si_002.xls-Supplemental_Table_4-Unnamed_166
Caption: cb500018s_si_002.xls

Genes (59): PSMB2, MBNL1, MAPK1, HDAC9, PARP10, RNGTT, SMURF1, LGALS3, CAVIN1, MMP10, PRKG2, SRP54, SULT4A1, MAK, RPL9, PDE6G, MAPK9, KLF13, SMARCA2, NCOA6, RELB, P2RY2, UBE2L6, PAX6, PRPSAP1, RHOV, SGK3, GZF1, SAR1B, RFC2, ZC3H8, PDE5A, UBE2O, PFDN2, HAT1, HOXD10, MYL5, SOX7, HDAC4, MIER2, MNT, SP8, PRDM2, GAS7, UBB, RND3, PITX3, RHBDF1, PCBD2, NR3C1, PHF8, LRRN2, TGIF1, RLF, MXI1, RPS6KA2, PROX2, KIF11, NCOR2
Column: cb500018s_si_002.xls-Supplemental_Table_4-Unnamed_167
Caption: cb500018s_si_002.xls

Genes (59): RNGTT, LARS2, RFC3, MRTFA, RRN3, MAPK9, PDGFRA, SMURF1, ROR2, HDAC1, SOAT1, NACA, UBC, MAPK15, TICAM1, RYK, SP9, LAMC3, SIRT3, PRMT2, PRPSAP2, LSM5, HELLS, NCOR2, PRIM1, NRCAM, MMP11, PSMD4, MXD1, SSU72, RBL2, MAFA, RFC2, SPOCK1, SCN8A, HOXD13, RPLP1, NDRG2, GCHFR, PDGFA, PHF8, UBE2O, NEDD4L, PKIG, MDFIC, PCGF6, HDAC9, RNF41, RHOV, MAML2, PASK, TGFBR1, ZNF217, PRPF3, PBRM1, UBE2Q2, KAT6A, P4HA2, PIM2
Column: cb500018s_si_002.xls-Supplemental_Table_4-Unnamed_168
Caption: cb500018s_si_002.xls

Genes (59): MMP15, HIC1, RPL13A, SGK3, PSME2, PSPC1, RELB, UBE2Q2, SOX17, MAPK9, MBNL1, LARP4, GFI1, RNF41, RFC4, PDK1, LTA4H, MAML2, PITX3, HRAS, PLAGL1, NDUFAB1, PRPF40B, TLK1, RFC3, PRMT5, PCNA, RPS15, NRG3, TLE1, SOAT1, PICK1, TBL1XR1, LEF1, NECAB3, VPS4A, PDGFRA, SMYD3, RPS6KA2, UBE2L3, HPD, HDAC4, MLXIPL, MAPK1, SUCLA2, ZNF423, ROR2, HES2, STIM1, PATL2, SAR1B, MED30, RXRA, NEDD4L, PBX1, NFIA, NAE1, MXI1, PABPC4
Column: cb500018s_si_002.xls-Supplemental_Table_4-Unnamed_169
Caption: cb500018s_si_002.xls

Paper: PMC4076021 (part 4 of 6)
